Paper: PMC12041276 (part 2 of 2)
Source: Rummagene, which extracts columns of genes from supplementary tables. Genes are given as human symbols even where the study used another organism, and not in the table's order.

Column: 41598_2025_99853_MOESM2_ESM.xlsx-a-DCLRE1C
Genes (148): PAXIP1, UBA5, PATL1, RAD51AP1, KMT2D, MMS19, TP53, STAG1, EME1, H2AX, TRIM28, POLA2, MCPH1, MAD2L2, RAD17, OTUB1, RPA2, PSME3, FAN1, EP300, RFWD3, ZFYVE19, PKMYT1, POLE4, FXR1, MAPK1, UBE3A, KIF4A, MCM9, RAD50, SETD2, POLK, SKA2, RAD9A, RNF8, PPIL2, TOP1, NBN, MSH2, CNOT10, TDP2, SMARCA4, POLH, FEN1, TAF3, LEO1, POLL, TRIP12, JMJD6, SMARCD1, PAN2, RAD54L, LRRK2, UBE2L3, PIAS1, FANCB, UBR5, HUS1, TFDP1, KIF18A, RAD51D, RAD51, MED16, DCLRE1C, TAOK1, ZNHIT3, UBE2C, HSF1, NPHP1, LCMT1, GTF2F1, SART1, FIGNL1, PCBP1, GNA12, XPC, UFL1, NCOA4, PPP2CA, NEK2, PRIMPOL, RNASEH2B, PSMB6, ZWINT, PPP2R2A, USP7, PBRM1, XRCC3, FBXW7, HAUS5, EXO1, FANCM, PARP1, TEN1, RTEL1, PRIM1, HSPA8, RLIM, DDX11, PIP5K1A, SOX9, ERCC6, SNRNP40, MRE11, MNAT1, MCM6, NAE1, HSP90AB1, H1-2, PTEN, ORC2, SGO1, RBBP8, KDM1A, RMI2, SMARCB1, MUS81, NEIL3, TP53BP1, SUPT7L, USP37, SUPT3H, PIH1D1, PMVK, CUL1, UVSSA, KEAP1, RMI1, HNRNPU, HUWE1, RB1, FZR1, ESR1, RPA1, TADA2B, PDS5B, NAP1L4, UIMC1, ERCC6L2, RAD1, XRCC2, MCM8, RFC3, MAP2K7, VTA1, UBE2F, FBXW11, MLH1

Column: 41598_2025_99853_MOESM2_ESM.xlsx-a-DDX11
Genes (125): FKBPL, XPA, TAOK2, TAF8, PSME3, MTA2, RAD18, FEN1, XRCC4, TAF11, GPATCH1, UBE2G1, UIMC1, NEK2, SIRT6, RAD51AP1, KDM1A, FOXN3, HNRNPU, RB1, NBN, PARP1, RFC3, TADA1, KIF4A, MRE11, RNF8, HUS1, MAD2L2, CUL3, MSH6, PALB2, THOC1, RAD17, FANCM, UBE2S, RHOA, LATS2, MCM6, PRIM1, UBA5, NFKBIA, ERCC2, MAPK1, RTEL1, STAG2, SMARCA4, HNRNPLL, PSMB6, MCM9, KDM5A, H2AX, FBXW7, POLQ, RAD9A, TGFBR2, LCMT1, H2AZ1, ZNHIT3, MCPH1, FIGNL1, UVSSA, RMI2, PDS5A, SUPT7L, PPP2R2A, RAD51, ELL, MAP2K7, RLIM, PNKP, RMI1, EP300, LRRK2, PMS2, MCM8, TP53BP1, RPA2, USP14, MLH1, PIH1D1, PITPNM1, HSF1, NAA50, EREG, RFWD3, UFL1, SNRPA, TRIM28, KIF18A, POLK, MUS81, PCBP1, HSP90AB1, STAG1, MAPK14, NASP, KPNA2, CNOT2, RIF1, XRCC3, JMJD6, FBXW11, XRN1, SLX4, RAD1, SRCAP, TP53, REV1, PPIE, POLA2, UBE2L3, FOXM1, POLE3, RAD50, SF3A2, ZNF207, RAD51B, TADA2B, RPA1, MSL1, MMS19, UBR5, MNAT1, RNF111

Column: 41598_2025_99853_MOESM2_ESM.xlsx-a-DHX9
Genes (127): LIG4, PRIMPOL, RLIM, TFDP1, RNF111, MSH6, KDM8, RNF8, MAD2L2, H2AX, RBBP8, UBE3A, SYCE1, XPC, ZNHIT1, PALB2, TP53, RPA2, MNAT1, WEE1, TOPBP1, PPM1G, RAD9A, MMS19, TADA1, FOXM1, SLFN11, RB1, USP7, ORC2, XRCC2, TP53BP1, MCM6, GRB2, XPA, KCTD10, PPP1CA, MAP4K4, EME1, EREG, KDM1A, UBE2C, RAD50, BABAM2, MDC1, STAG2, ESCO1, PSME3, SMAD4, MRTO4, PPIE, RECQL, UBE2T, NCOA4, KPNA2, NACC2, NAA50, HIRA, HNRNPU, NBN, ERCC3, FZR1, RRM2, RMI1, RAD17, MAU2, GTF2F1, TRIM28, PSMB6, NEK2, LCMT1, UBE2S, UFM1, REV1, RMI2, RAD51B, USP14, LIG1, RNF113A, MAPK1, PTEN, CNOT3, SUZ12, PMS2, ZWINT, RAD51, TLK2, MSH2, PNKP, POLK, XRCC3, PPP1R8, NAE1, POLE3, PDS5A, PARP1, SLBP, TAF13, EP300, SLX4, MRE11, RPA1, KIF4A, RNF25, RNF146, MTA2, MCM9, SPOP, UBE2L3, TADA2B, RAD51C, POLE4, XRCC1, SNRPB2, SNAI2, RAD51D, UBE2H, KANSL2, HUS1, PDS5B, UFL1, XRCC4, RIF1, PIAS1, NSD1, MUS81, PITPNM1

Column: 41598_2025_99853_MOESM2_ESM.xlsx-a-EME1
Genes (126): SMARCB1, MAP2K7, REV3L, ESCO2, POLL, MSH2, KDM5A, RAD18, SNRNP40, H1-5, LIG4, UBE3A, MNAT1, RIF1, POLQ, UBR5, MUS81, CUL1, KDM1A, LCMT1, UBA5, NSD1, PTEN, SRSF11, XRCC2, GTF2H1, NACC2, RTEL1, UIMC1, PPP1R8, POLA2, EXO1, KIF18A, H2AX, XRCC4, TRIM28, ORC6, NCOA4, ZNF451, PSMB6, PSME3, UFSP2, RRAGA, XPC, PUM1, RPA2, PAGR1, RNF8, PBRM1, TAOK1, RFWD3, TADA2B, EP300, TFDP1, SGO1, RFC3, PPIL1, USP7, MMS19, RAD50, KANSL3, RNF113A, RAD51AP1, RMI2, MRE11, SMAD4, NAE1, USP19, MAD2L2, POLE4, RLIM, XRCC5, RAD51C, MAPK1, NFKBIA, PAXIP1, XRCC1, TRIP12, TP53, PAN2, NBN, TAF3, RAD9A, POLK, KEAP1, UBE2L3, HAUS3, RECQL5, PNKP, PALB2, PPP1CC, RHOA, UBE2C, ABRAXAS1, TOP1, LRRK2, RB1, PDS5B, POLH, MDC1, MCM8, PARP1, XRCC3, USP1, ERCC2, RNF111, FEN1, SYCE1, TONSL, SYNE1, RBBP8, PMS2, MED1, GID8, STAG1, H2AZ1, RAD51D, PHIP, RB1CC1, RNF146, MCM9, MAU2, UFM1, RPA1, SLFN11, HSPA8

Column: 41598_2025_99853_MOESM2_ESM.xlsx-a-EP300
Genes (125): SEPHS1, SMAD4, GLMN, PATL1, ZNF451, XRCC2, RPS6KA6, UBE3A, RECQL5, XRCC6, GTF2H4, TP53BP1, MAPK1, PPIE, NSD1, XRCC3, H1-5, SRSF6, RAD54L, TGFBR2, SMARCB1, RMI1, HELQ, MSH6, MRE11, SNRPA, RBBP8, RFWD3, RAD50, SLX4, PTEN, LRWD1, ROCK2, PBRM1, RPA2, MLH1, MUS81, LRRK2, XPA, HAUS5, RIF1, MAPK14, ERCC3, MNAT1, NUP188, NEK2, UFL1, SUZ12, TFDP1, RHNO1, RAD52, POLE3, RFC3, LCMT1, NASP, NCOA4, STAG2, KDM1A, PTBP1, SUPT3H, RAD1, MND1, UBE2S, RNF25, H1-2, RAD51D, HRAS, NBN, GATA6, MAD2L2, TP53, UBE2C, UVSSA, PKMYT1, EXO1, UBE2M, SKA1, PMS2, UFSP2, PALB2, ERCC1, REV1, CUL3, RB1, RBM10, TEN1, SENP1, FANCC, POLQ, TRAIP, MCM6, SPOP, WDR48, THRAP3, RNF146, POLA2, PSME3, UBR5, PRPF39, RAD9A, TRIP12, TAOK2, NACC2, TAF11, RAD51, RAD51B, POLH, SOX9, RRAGA, RNF168, HIRA, RTEL1, PRIM1, RPA1, USP7, PIAS1, RAD51C, JMJD6, XRCC4, UIMC1, TRIM28, ZNHIT1, POLK, RAD17, PUM1

Column: 41598_2025_99853_MOESM2_ESM.xlsx-a-ERCC1
Genes (106): MAEA, HUS1, TRIP12, RAD51AP1, TRIM37, MRE11, UIMC1, POLH, REV3L, RAD50, NACC2, SIRT6, SKA2, SETD2, MAU2, PRIMPOL, TAF13, XPA, H1-5, RPA2, TAF11, OTUB1, ZNF451, SNRPB2, FANCM, RAD9A, PPP1CA, ORC2, TFDP1, TP53, RIF1, UBE2R2, PAGR1, PTBP1, NBN, MCM9, RAD51C, RAD51B, POLE4, MCM8, TRA2B, POLE3, FOXN3, PARP1, PUM1, TLK2, MCM6, NAA50, NONO, GTF2H5, H1-2, NEK2, RAD54B, MAD2L2, RMI1, SRR, UFL1, RNF214, RNF8, KDM5A, TRIM28, UFM1, RRAGC, PSMC3IP, SUPT3H, TEN1, SNAI2, BABAM1, ERCC2, RMI2, PPP1R8, RRAGA, XRCC3, RNF168, KCTD10, SLX4, HSF1, PPP4C, RAD17, RB1, UBR5, ROCK2, RFC3, DBF4, MUS81, RAD54L, WEE1, XPC, RNF4, NAP1L4, HNRNPU, RPA1, POLL, TAOK1, TADA2B, TOPBP1, SMARCB1, FANCD2, POLK, RPL28, LIG4, PSMB6, MNAT1, RAD51, MARK2, PKMYT1

Column: 41598_2025_99853_MOESM2_ESM.xlsx-a-ERCC2
Genes (110): MCM8, TAOK1, SLX4, TDP1, MDC1, MRE11, MMS19, HSF1, YWHAE, TGFBR2, RNF111, HUS1, NASP, UFM1, RAD51C, RAD51D, RPL28, PPP2CA, TAOK2, RTEL1, STAG1, TOPBP1, NBN, RPA1, POLH, ERCC3, SART1, RAD54L, DDRGK1, PSME3, THOC1, XRCC1, SUPT7L, RFWD3, PPIE, PPP4C, NEK2, TAF3, RPA2, ORC6, TP53BP1, H1-2, RBM38, UBR5, WDR48, PRIM1, PIAS1, PBRM1, HNRNPU, TPI1, SGO1, POLE4, MNAT1, PAGR1, LCMT1, MAD2L2, PPP2R2A, POLK, TSC1, HSP90AB1, RPRD1B, PAXIP1, MUS81, KDM8, TLK2, BRCC3, RAD50, SAMD4B, KEAP1, FANCI, RNF8, SETDB1, RAD1, FZR1, RMI1, PCBP1, ZNF451, UBE2S, SMAD4, SRSF11, MAU2, MSH2, RHOA, TRIP12, NAE1, TRIM28, RAD51AP1, SIRT6, RB1, SUPT3H, UFSP2, PARP1, UFL1, RAD51B, PUF60, TP53, RMI2, RBBP8, RNF25, WEE1, NPLOC4, TFDP1, RAD51, SPOP, PPP1CC, RRM2, USP1, RNF214, FEN1, TRAIP

Column: 41598_2025_99853_MOESM2_ESM.xlsx-a-ERCC3
Genes (101): PPP2R2A, RTEL1, EP300, HAUS3, HSP90AB1, XPA, PAXIP1, ROCK2, POLH, XRCC3, MUS81, HUS1, WEE1, RFWD3, SGO1, TRIM37, PRIMPOL, UIMC1, RAD54L, RAD50, NUB1, PIAS1, RNF8, ERCC4, RAD17, SCNM1, SAMD4B, PTEN, MSH2, POLK, TDP2, SFR1, RNF25, HSPA4, UVSSA, XRCC2, PSMB6, SLX4, SYNE1, LEO1, SMG7, KDM1A, STAG2, RAD9A, RBPJ, NBN, KMT2D, TSC2, RAD1, ZNF451, SUPT3H, TLK2, RAD51, TRAF2, TOPBP1, SUPT7L, RAD51C, UBE3A, THOC1, MCM9, RPA1, RNF113A, PHIP, UFM1, PRIM1, UBE2C, HNRNPU, GATAD2A, NHEJ1, RMI2, NEK2, RBBP8, MAP2K7, YWHAE, MTA2, TRAIP, ZNHIT1, UBA3, PPIE, HSF1, TADA1, MND1, RB1, RNF168, ORC2, POLQ, RPRD2, SETDB1, MRE11, RAD51D, PDS5A, SMARCA4, SRSF6, RPA2, MAD2L2, RECQL5, TEN1, TP53, POLA2, UFSP2, MYBL1

Column: 41598_2025_99853_MOESM2_ESM.xlsx-a-ERCC4
Genes (97): ERCC5, TEN1, SYNE1, NBN, LIG1, SAMHD1, RAD51B, RAD18, ORC6, NEK2, SOX9, LIG4, UBE2T, MSH6, TADA2B, UBOX5, PPIL1, SNRNP40, RAD51, THOC1, TPI1, XRCC4, HEMK2, UIMC1, MDC1, SMAD4, RAD9A, ERCC2, PNKP, UFSP2, PSME3, SETD2, XPC, TIAL1, XPA, YPEL5, TRIP12, TFDP1, SIRT6, POLE3, HSF1, OTUB1, PDS5B, RAD17, NAA50, RECQL5, PIH1D1, PALB2, SART1, MMS19, HAUS5, MAEA, TOPBP1, PSMB6, HSPA8, SAMD4B, TRAF2, MRE11, XRN1, MUS81, SUPT3H, RPA2, TP53, MIB1, GPI, PIAS1, PAGR1, TADA1, PKMYT1, RAD51C, RAD50, RAD1, SFR1, RFC3, SGO1, RAD51AP1, RNF25, RNF8, YWHAE, PARP1, SMARCB1, RBBP8, RPA1, MAPK1, SYCE1, POLQ, UBA5, TP53BP1, TRAF3, ZBTB17, RB1, SMARCA4, STAG1, TOP1, HSP90AB1, LEO1, REV3L

Column: 41598_2025_99853_MOESM2_ESM.xlsx-a-ERCC5
Genes (83): RAD50, MUS81, REV1, RAD51C, MNAT1, PAXIP1, RFC3, ROCK2, USP7, TADA2B, PCGF1, SCNM1, SIRT6, TP53, ZBTB17, ERCC3, HUS1, PPP2CA, GTF2F1, POLE4, RB1, RFWD3, RNF111, SNRPB2, TOP1, UIMC1, PKMYT1, XRCC2, SMARCA4, LMNB1, RAD17, RPA1, JMJD6, NAA50, TAOK1, MAD2L2, SHPRH, STAG2, ERCC6, SMARCD1, PAGR1, WDR48, RCL1, RPA2, NEK2, XPC, THOC6, TIAL1, TRAF3, TAF11, TRAF2, ZFYVE19, PNKP, PHIP, TLK2, ZNF207, PARP1, NBN, WEE1, PSME3, UBR5, LRWD1, ORC2, KDM1A, MAP2K7, TOPBP1, MND1, RAD51B, MSL1, POLE3, MPHOSPH8, SMARCB1, MRE11, UBE2C, RBPJ, TRIM28, SLX4, RAD51D, RAD51, PPP4C, TRIP12, PSMB6, UBA3

Column: 41598_2025_99853_MOESM2_ESM.xlsx-a-ERCC6
Genes (90): RPS6KA6, RAD51C, NEK2, PSME3, SMARCD1, TGFBR2, TAOK2, SUPT20H, SETD2, RFWD3, UBE2F, RAD9A, XRCC4, RFC3, RB1, TRAF2, KPNA2, PUM1, TRIM28, REV3L, ORC6, RNF25, RTEL1, TRIM37, SMARCAL1, ERCC8, MTA2, MCM6, MAP2K7, GTF2H1, RAD51D, UBA5, PTEN, PPP2R2A, TAF13, LEO1, RNASEH2A, SYCE1, PFN1, LCMT1, TP53BP1, MYBL1, SRSF12, RAD18, FBXW7, MUS81, UVSSA, XRN1, RAD51B, SRSF11, OLA1, WNK1, ZNF451, MAPK14, TRAF3, UIMC1, MRE11, USP1, TOP1, TP53, SNAI2, TRA2B, TAOK1, RMI1, RPA2, RAD51, POLE4, MPHOSPH8, PRPF39, UBR5, TAF11, RAD50, PAXIP1, PBRM1, PDS5A, SWSAP1, UBE2C, XRCC3, RAD1, POLA2, RPA1, SMARCB1, MSL1, PPP6C, SMARCA4, ORC2, SF3A2, SMAD4, SLFN11, KDM8

Column: 41598_2025_99853_MOESM2_ESM.xlsx-a-ERCC6L2
Genes (78): SLX4, NAA50, FOXN3, TRAF3, METAP2, RMI2, UBE2G1, RPA1, RAD17, SMARCB1, TAF11, USP1, RMI1, RAD51C, SNRNP40, PTEN, PIH1D1, SRSF6, TP53, ORC2, MNAT1, USP14, TAOK1, RPA2, UBE2C, MAD2L2, RFWD3, PKMYT1, TRIM28, PDS5B, LRWD1, UBE2S, MAP4K4, RAD51D, XPA, ZNF207, MRE11, RBBP8, TOPBP1, PSMB6, PDS5A, RAD51, RHOA, SRCAP, RBM38, UIMC1, EXO1, PTBP1, TRIM33, RAD51B, SUPT3H, PRIM1, PARP1, SDCBP, RFC3, POLE3, PBRM1, ZDHHC9, RNF168, RNASEH2B, TAF3, XRCC2, MSH2, MTA2, SRSF12, XRN1, MCM8, SNAI2, RAD51AP1, WHR1, NAE1, RIF1, TFDP1, SMARCA4, RTEL1, TAF13, SPRTN, GTF2H4

Column: 41598_2025_99853_MOESM2_ESM.xlsx-a-ERCC8
Genes (77): UBA5, WEE1, RNASEH2A, TRIM33, RAD51B, PSME3, MCM9, UBE2F, UBE2L3, SLX4, XPC, TSC1, UVSSA, MSH2, RAD18, RAD54L, RAD9A, RB1, SUPT3H, STAG1, RFWD3, TAOK2, RPA1, TAF3, FZR1, UBE2H, MAP2K7, THRAP3, RAD50, MRE11, SMARCB1, NEK2, POLE4, GTF2H5, RNF113A, PDS5B, PPP1CC, PDS5A, RNF8, MAPK1, RAD51D, SIRT6, USP19, RMI2, UBE2T, NBN, NSD1, RAD1, RFC3, TFDP1, PUF60, FAN1, TAF8, TOPBP1, PHIP, SRSF6, RECQL5, ZWINT, MSH6, SNRPA, MCM8, XRCC3, TRIM37, TICRR, PMS2, NAA50, TP53, RIF1, TAF13, ZNF451, TRIP12, UIMC1, RPA2, SUPT7L, NONO, TADA2B, TAOK1

Column: 41598_2025_99853_MOESM2_ESM.xlsx-a-EXO1
Genes (85): RAD50, MSH6, XPA, ZSWIM7, UBE2T, SMARCD1, TRIM28, PCBP1, RIF1, RPA2, HUS1, PDS5B, OTUB1, UBR5, SENP1, TRIM37, TOPBP1, RTEL1, RBBP8, TFDP1, TIPIN, RNASEH2B, RAD54L, ZNF207, TAOK2, PDS5A, XRCC3, SGO1, POLH, TRIP12, RAD51D, RPA1, RNF168, RNF8, TP53BP1, XRCC1, UBE2G1, MAPK14, RAD17, MAPK1, MRE11, PRDX1, FANCA, SNRPB2, HAUS3, SLFN11, POLQ, NSD1, USP1, PPP6C, NACC2, RAD1, SUPT7L, TSC2, SLX4, TAF11, RB1, RBM38, UBE2L3, SPOP, STAG2, MDC1, TAF3, USP37, PTEN, RAD51C, RAD51, RHOA, PUM1, PKMYT1, SUZ12, RAD9A, NEK2, RFWD3, YWHAE, TP53, MCM9, WHR1, TAOK1, PPP2CA, RMI1, MUS81, TRA2B, UIMC1, UBE2C

Column: 41598_2025_99853_MOESM2_ESM.xlsx-a-FAN1
Genes (77): UBE2H, UBOX5, SLX4, UBE2F, MRE11, SRSF11, SLFN11, XPC, HAUS5, NHEJ1, RAD51D, USP7, NASP, PDS5B, RBBP8, SOX9, RAD51B, RECQL5, TRAF2, RPA2, WDR48, ZWINT, WEE1, UBE2M, PSMB6, RNASEH2C, TFDP1, TOPBP1, RPA1, PRIM1, NAE1, UBE2R2, UBE3A, YWHAE, RAD1, RNF8, USP14, RMI1, RTEL1, RMI2, UIMC1, RFWD3, TLK2, THAP7, POLK, RAD18, UBE2G1, RAD51, UBE2C, VAC14, RAD17, TEN1, NBN, MMS19, MED1, FANCB, TADA1, PPP1CA, XRN1, SETD2, THRAP3, OTUB1, TP53, RB1, NSD1, LAMTOR2, TRIP12, TAOK2, TAOK1, PAGR1, RNF113A, RAD51AP1, ROCK2, TONSL, THOC1, PPIE, TGFBR2

Column: 41598_2025_99853_MOESM2_ESM.xlsx-a-FANCA
Genes (66): TIPRL, HUS1, PPP1CC, NPHP1, TADA2B, USP19, UBE2R2, UBE2G1, SRCAP, OTUB1, RMI2, UBE2L3, PAGR1, STOML2, STAG1, RTEL1, LAMTOR3, RPRD1B, XRCC3, PSME3, RB1, PPIL1, RAD51B, RPA2, USP7, RAD51C, UBE2S, XPA, USP9X, RAD9A, TP53, TP53BP1, UBR5, POLL, PAXIP1, TOPBP1, REV3L, FANCC, RNF168, UBE2C, RFWD3, WEE1, PALB2, SMAD4, MPHOSPH8, UVSSA, ZNHIT3, RPA1, MLH1, UBA3, TAOK2, RRAGC, RFC3, THOC1, SRSF12, PHIP, SLX4, TFDP1, USP1, MRE11, SIRT6, RAD50, ZFYVE19, NBN, TLK2, ROCK2

Column: 41598_2025_99853_MOESM2_ESM.xlsx-a-FANCB
Genes (62): RBBP8, POLQ, TOPBP1, THOC6, RAD51C, NEK2, PARP1, TP53, UFL1, TFDP1, UBE2A, RTEL1, THOC1, VCPIP1, RAD51, ORC2, SGO1, LCMT1, WEE1, UBE2T, NUP188, PAXIP1, RNF8, RPA2, LAMTOR5, SRSF6, MRE11, PCGF1, UBE2C, SIRT6, XRCC3, XRCC1, SMARCB1, ZFYVE19, TOP1, UBE2M, USP37, PTEN, RPA1, POLR3G, SLX4, RAD1, XPA, UBE2S, MPHOSPH8, SMAD4, PKMYT1, TAF11, UBE2L3, RPL28, PRPF39, SART1, RAD17, RMI1, STAG2, TRIP12, YWHAE, RB1, UBE2H, FANCD2, RFWD3, MUS81

Column: 41598_2025_99853_MOESM2_ESM.xlsx-a-FANCC
Genes (67): UBE2L3, RIF1, RAD50, TP53BP1, ORC6, RPA1, SMARCB1, UBE2R2, PCGF1, UBOX5, RAD51D, TIPRL, ULK2, RAD17, RFC3, RPA2, SLX4, RAD51B, YWHAE, RECQL5, NBN, XRCC3, SUPT3H, UBE2C, ZNF207, TP53, TAOK1, UBE2S, PRIMPOL, XPC, UBE2B, PTBP1, ZBTB17, USP7, MSH2, XRCC2, RMI2, PAXIP1, MAD2L2, PSMB6, USP1, PIH1D1, RPL36, UFL1, MAPK14, THRAP3, PPP4C, RAD1, PRDX1, FANCE, SCNM1, RB1, RFWD3, SMG7, TONSL, TFDP1, SOX9, SLFN11, WDR20, SYCE1, UBE3A, SMARCA4, SMAD4, ZNHIT3, UBE2F, TOPBP1, UFM1

Column: 41598_2025_99853_MOESM2_ESM.xlsx-a-FANCD2
Genes (63): SMG7, XPA, RAD51D, MDC1, RFWD3, RAD50, UBOX5, ZFYVE19, SF3A2, SUPT7L, USP9X, TRIP12, RRM2, TP53BP1, POLL, RTEL1, SNAP29, RPS23, XRCC3, PDS5A, ZWINT, POLE3, PUF60, RAD51, FANCF, WNK1, PITPNM1, THRAP3, TOP1, RFC3, MRE11, TAOK1, WDR48, TEN1, MSL1, USP19, TAOK2, UIMC1, UFSP2, USP14, PSMB6, TRA2B, XRCC1, UBE2G1, TDP1, UBE2S, WRN, WDR26, UBE2M, MSH6, RPA1, RAD1, RMI1, PIH1D1, WDHD1, NHEJ1, TP53, TOPBP1, RPA2, PSME3, RAD9A, RAD51C, USP7

Column: 41598_2025_99853_MOESM2_ESM.xlsx-a-FANCE
Genes (52): TADA1, PNKP, XRCC3, RIF1, POLE4, NBN, PSME3, RAD54L, UBE2H, TOPBP1, UBE3A, OTUB1, TAOK2, SETD2, POLE3, SAMD4B, ZNF207, MTA2, WDR83, TEN1, UBR4, RBBP8, POLR3G, RPA1, RRM2, YWHAE, UIMC1, RMI2, TP53, RAD17, FANCG, RPA2, MLH1, RAD51, TAOK1, RAD9A, RBM38, POLQ, PTEN, YPEL5, SLFN11, ZRANB3, UBE2R2, XPC, SNRNP40, NACC2, USP19, UBR5, TRIM28, USP7, RAD51D, VCPIP1

Column: 41598_2025_99853_MOESM2_ESM.xlsx-a-FANCF
Genes (50): RPA1, RNF168, UBE2S, VPS37A, RECQL5, USP7, WEE1, MNAT1, RAD51B, TP53BP1, RNF8, RTF2, UBE2L3, POLA2, UBOX5, PALB2, ZWINT, UIMC1, RFC3, FANCI, RPS6KA6, XRCC3, SGO1, SNRPA, NAE1, RBBP8, RAD17, RIF1, RNF113A, TAOK2, NEK2, TADA2B, PPP4C, NAP1L4, SIRT6, POLE4, POLE3, ZBTB17, RAD54L, TP53, WDR20, RPA2, RAD51C, UFL1, RAD50, XPA, TFDP1, TRIM37, TOPBP1, ZNHIT1

Column: 41598_2025_99853_MOESM2_ESM.xlsx-a-FANCG
Genes (46): RAD51C, ZFX, RNF168, TOPBP1, TP53, SMG7, RNF8, SNAI2, FANCL, RRM2, NONO, UBR4, SKA1, RMI1, RPA1, OTUB1, WDR48, RIF1, RTEL1, UIMC1, TRIP12, POLH, RFC3, XPC, UBE2M, MRE11, RAD51B, XRCC3, SNRPB2, RB1, USP7, TP53BP1, TFDP1, POLE3, XRCC2, RPA2, RAD51, RPRD1B, XRN1, SLFN11, PARP1, RAD54L, TRIM28, UBE2T, RAD50, NBN

Column: 41598_2025_99853_MOESM2_ESM.xlsx-a-FANCI
Genes (45): RMI2, RAD51AP1, RAD9A, TSC2, ZNF451, YPEL5, UBE2R2, PARP1, RAD51D, THRAP3, RPA1, TRIM28, POLK, POLE4, RNF168, NSD1, SUZ12, USP9X, RHOA, TAF11, RMI1, RTEL1, ZFYVE19, RIF1, SKA2, XRN1, RAD51C, UFL1, SRSF11, UBE3A, THOC1, MSH2, TP53, FANCM, RPRD2, SLFN11, RAD51, TP53BP1, RNF8, WEE1, RBBP8, PAXIP1, USP37, NEK2, RPA2

Column: 41598_2025_99853_MOESM2_ESM.xlsx-a-FANCL
Genes (40): PPP1CA, XRN1, XRCC1, RB1, SLX4, ZFYVE19, RAD51B, TRIM35, YWHAE, RMI1, FEN1, WEE1, RTEL1, RECQL5, ZNF207, RAD51AP1, UIMC1, TFDP1, RPA2, TAOK1, TIPRL, UBE2S, PAXIP1, RNF8, PAGR1, S1PR1, UBR5, SRSF12, POLL, PBRM1, RNF168, SART1, SETD2, TAF13, UBOX5, RMI2, TP53BP1, MTA2, RAD54L, SLFN11

Column: 41598_2025_99853_MOESM2_ESM.xlsx-a-FANCM
Genes (35): TP53, SRSF6, PNKP, RB1, USP1, RNF8, GTF2H1, NBN, UBE2T, SIRT6, ZFYVE19, STAG1, REV1, RTEL1, RFWD3, RAD51B, UBR4, SETD2, POLQ, PSMB6, TRIM28, XRCC3, SFR1, TOPBP1, TAF3, PPP1CC, RNF168, SIN3B, WEE1, PCGF1, SCNM1, SGO1, TAOK2, RAD51C, SMARCA4

Column: 41598_2025_99853_MOESM2_ESM.xlsx-a-FEN1
Genes (33): STAG2, XRCC3, TRIP12, PSME3, RNF8, SOD2, UBR5, XRN1, XPA, REV3L, RAD51C, RPA2, PRIMPOL, YWHAE, SF3A2, TFDP1, TP53, RAD51D, PPP4C, RPA1, PMS2, RHOA, SRCAP, USP37, SETDB1, UBE3A, THRAP3, SIRT6, POLQ, SLX4, POLH, GTF2H4, PPP2CA

Column: 41598_2025_99853_MOESM2_ESM.xlsx-a-FIGNL1
Genes (32): PRIMPOL, RAD9A, RPA2, RAD1, SLX4, PRIM1, TRA2B, STAG1, RAD50, SMG7, WEE1, SMAD4, TOPBP1, UBOX5, SLBP, RAD51D, RMI1, POLQ, RFC3, SKA1, RPA1, ZNF207, STIP1, GTF2H5, SIRT6, ZFYVE19, SYCE1, TP53BP1, UBR5, SIN3B, PTEN, PPP2CA

Column: 41598_2025_99853_MOESM2_ESM.xlsx-a-FOXM1
Genes (29): SGO1, UBR4, RTEL1, PRDX1, SNRNP40, RAD18, WDR83, STAG2, RAD54L, RAD51, UIMC1, SOX9, SKA2, PRIMPOL, SMARCB1, SLFN11, H2AX, RAD17, SIRT6, PPP4C, TLK2, RBBP8, RPA2, TP53, ZNF451, SUZ12, TOPBP1, ZNF207, SLX4

Column: 41598_2025_99853_MOESM2_ESM.xlsx-a-GTF2H1
Genes (26): RBBP8, SLX4, USP1, PTEN, TAOK1, RAD51B, ZWINT, TRIM37, SMAD4, RAD50, TOP1, RAD1, WEE1, SIRT6, RAD51AP1, SGO1, SYCE1, H2AZ1, RAD51, UBR5, SNRPA, SUPT3H, RFC3, TONSL, TFDP1, TP53BP1

Column: 41598_2025_99853_MOESM2_ESM.xlsx-a-GTF2H4
Genes (25): HUS1, SLX4, TP53, TP53BP1, XRCC3, UFC1, RAD1, UIMC1, TEN1, RAD51B, RAD51AP1, TAOK2, RAD17, SNRPB2, RNF168, TDP1, RAD51, RAD51C, XRCC1, STAG1, SMARCB1, RIF1, UBE2C, RECQL5, SUPT7L

Column: 41598_2025_99853_MOESM2_ESM.xlsx-a-GTF2H5
Genes (28): USP7, SMG7, ZNF207, RB1, RMI1, XRCC1, SUPT3H, RAD9A, RAD51C, RAD50, KPNA2, TADA1, SRSF11, RAD17, SKA1, XRCC2, STAG2, UBE2S, REV3L, RNF8, UFL1, TDP2, RAD51AP1, TFDP1, ZFYVE19, UBE2C, WEE1, TOPBP1

Column: 41598_2025_99853_MOESM2_ESM.xlsx-a-H2AFX
Genes (24): RFWD3, REV1, TOPBP1, RAD50, LIG1, ZWINT, ZNF207, RAD51, ZNF451, TOP1, SRSF12, TEN1, SUPT7L, TP53BP1, RAD51D, XRCC3, TADA2B, SETDB1, YWHAE, XRCC2, SYCE1, RFC3, RMI2, SKA2

Column: 41598_2025_99853_MOESM2_ESM.xlsx-a-HELQ
Genes (23): TAOK1, LIG4, ZNF207, RPA2, RFWD3, RAD51D, TEN1, TRIM37, SMARCA4, RAD54L, XRN1, RAD9A, UIMC1, RNF168, TP53, TADA1, RIF1, UBE2C, SRSF6, ZWINT, XRCC3, ZFYVE19, THOC1

Column: 41598_2025_99853_MOESM2_ESM.xlsx-a-HSF1
Genes (19): UBE2S, RNF8, THOC6, TADA2B, TOPBP1, ZWINT, MAD2L2, RMI2, SMARCB1, UBE2C, XRCC1, TRIP12, RAD9A, RMI1, ZNF207, RNF168, RBBP8, THOC1, TLK2

Column: 41598_2025_99853_MOESM2_ESM.xlsx-a-HUS1
Genes (17): WEE1, MDC1, RBBP8, RMI2, TP53BP1, RPA1, SLFN11, RECQL5, XRCC3, UBR5, TRIM28, SOX9, RNF8, TP53, RNF168, THOC6, XRCC2

Column: 41598_2025_99853_MOESM2_ESM.xlsx-a-HUWE1
Genes (18): XRCC3, REV1, ZNF207, RPA2, TRIM37, RFC3, TP53BP1, THRAP3, RNF168, TRIP12, RNF8, STAG1, MLH1, UIMC1, TAOK1, REV3L, TLK2, XPC

Column: 41598_2025_99853_MOESM2_ESM.xlsx-a-KDM1A
Genes (18): TRIP12, XRCC3, TOPBP1, RMI1, RNF8, USP7, RTEL1, ZWINT, RFWD3, UBR5, REV3L, TRA2B, STAG2, MNAT1, RPA2, TAOK2, UBE2C, ZNF207

Column: 41598_2025_99853_MOESM2_ESM.xlsx-a-LIG1
Genes (17): UBR5, RMI2, UIMC1, TFDP1, USP7, ZNF451, MRE11, RFC3, SUZ12, RIF1, YWHAE, RTEL1, WDR83, SIRT6, RPA1, TP53, ZWINT

Column: 41598_2025_99853_MOESM2_ESM.xlsx-a-LIG4
Genes (14): ZNHIT1, UIMC1, MSH2, SLX4, WEE1, RFWD3, XRCC3, RPA1, SETD2, RMI1, TOPBP1, ZFYVE19, TADA2B, RPA2

Column: 41598_2025_99853_MOESM2_ESM.xlsx-a-MAD2L2
Genes (14): USP1, RTEL1, ZNF207, RMI1, RPA2, YWHAE, MSH6, TP53, USP7, SIRT6, RMI2, TOP1, XRN1, TDP1

Column: 41598_2025_99853_MOESM2_ESM.xlsx-a-MCM6
Genes (13): ZWINT, TDP2, RMI2, SETD2, SLX4, ZNF207, RNF168, ZNF451, UVSSA, TP53, UBE2C, MUS81, RRAGA

Column: 41598_2025_99853_MOESM2_ESM.xlsx-a-MCM8
Genes (12): TAF11, SFR1, UIMC1, SMG7, RNF8, TRIM28, NBN, ZNF451, RNASEH2A, ZNHIT1, XPA, TOPBP1

Column: 41598_2025_99853_MOESM2_ESM.xlsx-a-MCM9
Genes (9): UBE2T, TEN1, TAF13, XPC, NFRKB, TP53, ZNHIT1, RPA1, WEE1

Column: 41598_2025_99853_MOESM2_ESM.xlsx-a-MDC1
Genes (9): XRCC4, TAF3, NHEJ1, WDHD1, THOC1, SIRT6, TP53BP1, XPC, RPA2

Column: 41598_2025_99853_MOESM2_ESM.xlsx-a-MLH1
Genes (8): RTEL1, TFDP1, NPLOC4, SLX4, UIMC1, ZNHIT1, TP53, XRCC3

Column: 41598_2025_99853_MOESM2_ESM.xlsx-a-MMS19
Genes (8): YWHAE, PALB2, SETD2, SLFN11, XRCC1, TOPBP1, TP53BP1, THOC1

Column: 41598_2025_99853_MOESM2_ESM.xlsx-a-MNAT1
Genes (8): SFR1, STOML2, TP53, ZFYVE19, TRIM28, XRCC2, TONSL, PARP1

Column: 41598_2025_99853_MOESM2_ESM.xlsx-a-MRE11A
Genes (7): ZNF207, XRCC3, TRIP12, THOC1, TP53BP1, PAXIP1, TSC1

Column: 41598_2025_99853_MOESM2_ESM.xlsx-a-MSH2
Genes (7): UBR5, PIAS1, SIRT6, TONSL, XRCC4, XRCC1, TSC2

Column: 41598_2025_99853_MOESM2_ESM.xlsx-a-MSH6
Genes (6): SLX4, UIMC1, PMS2, XRCC2, TOP1, USP7

Column: 41598_2025_99853_MOESM2_ESM.xlsx-a-MUS81
Genes (6): PNKP, XRCC3, TOPBP1, YWHAE, USP1, TDP1

Column: 41598_2025_99853_MOESM2_ESM.xlsx-a-NBN
Genes (5): USP37, USP7, XRCC4, POLE3, TDP2
